Paper: PMC5510182 (part 1 of 2)
Source: Rummagene, which extracts columns of genes from supplementary tables. Genes are given as human symbols even where the study used another organism, and not in the table's order.

Column: ncomms16022-s8.xlsx-BRCA_suppressed-symbol
Caption: Supplementary Data 7
Genes (60): ARNT2, AURKA, AURKB, BIRC5, BUB1B, CCNA2, CCNB1, CCNB2, CCNE2, CCNF, CDC20, CDC25A, CDC45, CDK1, CDKN2A, CENPE, COL1A1, E2F2, EIF4EBP1, ERBB2, EZH2, FGFR4, GALE, GATA3, GFUS, H2BC12, H2BC21, HSPB1, KCNK1, KIF14, KIF20A, KIF2C, LAGE3, LOXL1, MELK, METRN, MIF, MMP1, MUC1, MYBL2, NUSAP1, ORC1, PAFAH1B3, PLK1, PMAIP1, POLE2, PRR7, PSRC1, PYCR1, RAB31, SLC2A6, SPAG4, SPP1, STMN1, STX1A, SYNGR3, TIMELESS, TOP2A, TRIB3, UBE2C

Column: ncomms16022-s8.xlsx-BRCA_induced-symbol
Caption: Supplementary Data 7
Genes (23): ADRB2, ALDOC, ARID5B, CAT, CEBPA, CXCL2, EGF, EGR1, FOS, GHR, GNAI1, HOXA5, KIT, LAMA3, MYLK, NR3C1, PPARG, PROS1, RGS2, SNCA, TGFBR2, WASF3, ZFP36

Column: ncomms16022-s8.xlsx-LIHC_suppressed-symbol
Caption: Supplementary Data 7
Genes (54): AURKA, AURKB, BIRC5, BUB1B, CBR3, CCNA2, CCNB1, CCNB2, CCNE2, CCNF, CDC20, CDC25A, CDC45, CDK1, CDKN2A, CENPE, CHEK1, COL4A1, E2F2, EGF, EPHB2, EZH2, GMNN, HOXA10, HSPB1, IGF2BP2, KIF14, KIF20A, KIF2C, LAMA3, MAPK13, MCM3, MELK, MYBL2, NT5DC2, NUSAP1, ORC1, PAFAH1B3, PDGFA, PLK1, PLP2, POLE2, PSRC1, PYCR1, RPL39L, SFN, SPAG4, SPP1, STMN1, TARBP1, TBC1D31, TERT, TOP2A, UBE2C

Column: ncomms16022-s8.xlsx-LIHC_induced-symbol
Caption: Supplementary Data 7
Genes (19): ACAA1, AGL, CXCL2, DUSP6, EGR1, FOS, GADD45B, GHR, GSTZ1, IGFBP3, IL1B, JUN, PHGDH, PTGS2, SERPINE1, SOCS2, TBXA2R, TRIB1, ZFP36

Column: ncomms16022-s8.xlsx-COAD_suppressed-symbol
Caption: Supplementary Data 7
Genes (39): AURKA, BAMBI, BMP4, CCND1, CDC25B, CDC45, CDH3, CDK1, CDKN2A, CENPE, CHAC1, COL1A1, CXCL2, DDIT4, DUSP14, DUSP4, FOSL1, FUT1, GDPD5, KIF14, KIF20A, MMP1, MYBL2, MYC, PHGDH, PMAIP1, PRR7, PYCR1, SLC5A6, SOX4, SPP1, STX1A, TFAP2A, TMEM97, TOMM34, TOP2A, TRIB3, UBE2C, UTP14A

Column: ncomms16022-s8.xlsx-COAD_induced-symbol
Caption: Supplementary Data 7
Genes (25): ADRB2, BCL2, BTK, CASP7, CSRP1, FGFR2, GHR, GNA11, GPER1, HMOX1, IKZF1, KIF5C, KIT, MYL9, MYLK, NR3C1, PGM1, PXMP2, RAB27A, RBKS, RGS2, SNCA, SQOR, SSBP2, UGDH

Column: ncomms16022-s3.xlsx-BRCA_sig_csv-symbol
Caption: Supplementary Data 2
Genes (1643): A2ML1, AADAC, AARD, AASS, ABCA10, ABCA5, ABCA6, ABCA8, ABCA9, ABCB1, ABCB5, ABCC9, ABCD2, ABCG2, ABHD12B, ABI3BP, ACACB, ACADL, ACKR1, ACKR3, ACO1, ACSL1, ACSM3, ACSM5, ACTA2, ACTG2, ACTL8, ACVR1C, ADAM19, ADAM33, ADAM8, ADAMDEC1, ADAMTS1, ADAMTS14, ADAMTS19, ADAMTS5, ADAMTSL2, ADAMTSL4, ADCY4, ADCYAP1R1, ADGRB2, ADGRD1, ADGRD2, ADGRF4, ADGRF5, ADGRG3, ADGRL3, ADH1A, ADH1B, ADH1C, ADH4, ADHFE1, ADIPOQ, ADM2, ADORA2A, ADRA1A, ADRB2, AGMAT, AGMO, AGR2, AGR3, AIM2, AJM1, AK5, AKAP12, AKAP19, AKAP6, AKR1C1, AKR1C2, AKR1C3, AKR7A3, ALAS2, ALDH1A1, ALDH1A2, ALDH1A3, ALDH1L1, ALDH2, ALDOC, ALX4, AMH, AMPD1, AMZ1, ANGPT1, ANGPT4, ANGPTL1, ANGPTL2, ANGPTL4, ANGPTL5, ANGPTL7, ANK2, ANKK1, ANKRD22, ANKRD29, ANKRD53, ANLN, ANTKMT, ANTXR2, ANXA1, ANXA9, AOC2, AOC3, AOX1, APCDD1, APCDD1L, APLP1, APOBEC3A, APOBEC3B, APOLD1, AQP1, AQP7, ARHGAP11A, ARHGAP11B, ARHGAP20, ARHGAP39, ARHGEF15, ARHGEF39, ARID5B, ARL4A, ARMC3, ARNT2, ARRDC3, ARTN, ASCL1, ASCL2, ASF1B, ASIC3, ASPA, ASPHD1, ASPM, ASPN, ASPNAT, ASTN1, ATAD2, ATF3, ATG9B, ATOH8, ATP13A5, ATP1A2, ATP1A3, ATP1B2, ATP2A3, AUNIP, AURKA, AURKB, AVPR2, B3GALT1, B4GALNT4, BACH2, BBOX1, BCAS1, BEX1, BGN, BHMT2, BICDL1, BIRC5, BLM, BMP2, BMP6, BMP8A, BMPER, BMPR1B, BMX, BOC, BOP1, BRIP1, BRSK2, BTNL9, BUB1, BUB1B, C10orf90, C14orf180, C19orf33, C1QTNF6, C1QTNF7, C1QTNF9, C20orf204, C21orf58, C2CD4B, C5orf46, C6, C6orf141, C7, CA12, CA3, CA4, CA9, CACHD1, CACNA1H, CACNA1I, CACNA2D1, CACNG1, CACNG4, CADM3, CALML5, CAMK2N2, CAMP, CAPN11, CAPN13, CAPN9, CAPS, CAPSL, CARMIL2, CASKIN1, CASQ2, CAT, CAV1, CAV2, CAVIN1, CAVIN2, CBLN2, CBLN4, CBS, CBX2, CBX4, CBX7, CCBE1, CCDC141, CCDC150, CCDC158, CCDC167, CCDC178, CCDC196, CCDC3, CCDC69, CCDC74A, CCDC78, CCDC8, CCDC80, CCDC85A, CCL11, CCL13, CCL14, CCL21, CCL28, CCL7, CCN1, CCN4, CCNA2, CCNB1, CCNB2, CCNE1, CCNE2, CCNF, CCNO, CCNP, CCR8, CD1A, CD209, CD300LG, CD34, CD36, CD80, CDC14B, CDC20, CDC20B, CDC25A, CDC25C, CDC45, CDC6, CDC7, CDCA2, CDCA3, CDCA5, CDCA8, CDH12, CDH20, CDH23, CDH7, CDK1, CDKN1C, CDKN2A, CDKN3, CDO1, CDT1, CEACAM5, CEACAM6, CEBPA, CELF2, CELSR3, CEMIP, CENPA, CENPE, CENPF, CENPI, CENPK, CENPL, CENPM, CENPP, CENPU, CENPW, CEP112, CEP55, CES1, CETP, CFAP119, CFAP20DC, CFAP45, CFAP61, CFAP90, CFAP92, CFB, CFD, CFL2, CHL1, CHRD, CHRDL1, CHST6, CHST8, CHST9, CHTF18, CIDEA, CIDEC, CILP2, CIMAP1C, CIP2A, CIT, CITED1, CKAP2L, CKMT2, CKS2, CLCA4, CLDN11, CLDN19, CLDN5, CLDN8, CLEC1A, CLEC3A, CLEC3B, CLEC4G, CLEC5A, CLGN, CLIC3, CLIC5, CLIC6, CLIP4, CLMP, CLSPN, CLXN, CMA1, CNIH2, CNKSR2, CNN1, CNTFR, CNTNAP2, CNTNAP3, COL10A1, COL11A1, COL12A1, COL14A1, COL17A1, COL1A1, COL1A2, COL22A1, COL24A1, COL25A1, COL2A1, COL3A1, COL4A3, COL4A6, COL5A1, COL5A2, COL6A6, COMP, COMTD1, CORIN, CORO2B, COX6C, COX7A1, COXFA4L3, CPA1, CPB1, CPEB1, CPED1, CPLX2, CPM, CPNE7, CRABP2, CRACD, CRB2, CREB3L1, CREB5, CRHBP, CRIM1, CRIP1, CRYAB, CRYBG2, CRYBG3, CSAG1, CSAG2, CSAG3, CSF3, CSMD2, CSRNP1, CSRNP3, CST1, CST4, CST6, CT83, CTHRC1, CTSG, CTXN1, CUBN, CX3CL1, CXCL10, CXCL11, CXCL12, CXCL2, CXCL3, CXCL9, CXCR2, CYP11A1, CYP1A1, CYP26B1, CYSRT1, CYTL1, CYYR1, DAAM2, DACT2, DBNDD1, DCN, DCT, DDIAS, DDR2, DDX39A, DEFB132, DEGS2, DENND2A, DEPDC1, DEPDC1B, DEPP1, DGAT2, DIAPH3, DIO1, DIPK2B, DISP3, DLC1, DLGAP5, DLK2, DLL3, DLX4, DLX5, DMBX1, DMD, DMGDH, DMRT2, DNA2, DNAAF3, DNAAF8, DNAH11, DNAJC12, DNASE1L2, DNASE1L3, DNMT3B, DOC2A, DOCK11, DOK7, DPEP1, DPP3, DPP6, DPT, DQX1, DRD2, DSC1, DSCC1, DST, DTL, DTX1, DUSP1, DYDC2, E2F1, E2F2, E2F7, E2F8, EBF1, EBF2, EBF3, ECE2, ECM1, ECM2, ECRG4, ECSCR, ECT2, EDAR, EDN2, EDN3, EDNRB, EEF1A2, EEPD1, EFEMP1, EFNA3, EGF, EGFL6, EGFLAM, EGR1, EGR2, EGR3, EHD2, EIF4E1B, EIF4EBP1, ELAVL2, ELOVL2, EMCN, EME1, EMILIN3, EMP1, EMX1, EN1, ENPP2, ENPP6, ENTPD8, ENTREP1, ENTREP2, EPAS1, EPB42, EPHA8, EPHB1, EPN3, EPYC, ERBB2, ERCC6L, ERG, ERMN, ESCO2, ESM1, ESPL1, ESPN, ESR1, ESR2, ETV7, EXO1, EZH2, F10, F12, F3, F7, F8, FABP4, FABP6, FADS2, FAM107A, FAM110D, FAM111B, FAM13A, FAM13C, FAM149A, FAM162B, FAM171A2, FAM180B, FAM25A, FAM89A, FANCA, FANCI, FAP, FAT2, FAT4, FAXDC2, FBLN5, FBN2, FBXL16, FBXL6, FBXO43, FCGR1A, FEN1, FERMT2, FGD3, FGF1, FGF2, FGF7, FGFBP2, FGFR3, FGFR4, FHL1, FHL5, FLNC, FLRT2, FMO2, FN1, FNDC1, FOLR2, FOS, FOSB, FOXA1, FOXD1, FOXD2, FOXD3, FOXJ1, FOXM1, FOXO1, FOXP2, FOXP3, FREM1, FRMD1, FRMPD2, FSIP1, FSTL4, FUT3, FXYD1, FZD4, G0S2, GABRA3, GABRD, GABRE, GADD45G, GAL3ST2, GALE, GALNT15, GAS2, GATA3, GATA4, GATA5, GBP5, GCOM1, GDF10, GDF15, GFAP, GFRA2, GFUS, GGH, GGTA1, GHR, GIMAP8, GINS1, GINS2, GINS4, GIPC2, GJB2, GLDC, GLDN, GLYAT, GLYATL1, GNAI1, GNAL, GNG11, GNG13, GNG2, GNG4, GPAM, GPBAR1, GPC2, GPC3, GPD1, GPIHBP1, GPLD1, GPM6B, GPR143, GPR146, GPR158, GPR17, GPR19, GPR34, GPR68, GPR75, GPR84, GPRASP1, GPRC5A, GPRIN1, GPX3, GRAMD2B, GREM2, GRIA2, GRIA4, GRIN2D, GRM4, GRM8, GSN, GTSE1, GYG2, GYPC, GYS2, GZMB, H1-2, H2AC17, H2AC18, H2AC25, H2AX, H2BC11, H2BC12, H2BC17, H2BC21, H2BC5, H2BC9, H3C10, H3C4, H3C8, H4C11, H4C14, H4C8, HAGHL, HAP1, HAPLN1, HAPLN4, HAS1, HAS3, HASPIN, HBA1, HBA2, HBB, HCAR2, HCAR3, HCN2, HELLS, HEPACAM, HEPN1, HES4, HES6, HHATL, HHIPL2, HIF3A, HJURP, HLF, HMGB3, HMMR, HORMAD1, HOXA2, HOXA3, HOXA4, HOXA5, HOXA6, HOXA7, HOXA9, HOXB13, HOXB5, HOXB6, HOXC10, HOXC11, HOXC13, HPN, HPSE2, HRNR, HS3ST3A1, HS3ST4, HS6ST3, HSD11B1, HSD17B13, HSD17B6, HSH2D, HSPA12A, HSPB1, HSPB2, HSPB6, HSPB7, HTR1D, HTR2A, HYCC1, IBSP, ICOS, ID4, IER5L, IFFO2, IFI27, IFI30, IFI6, IGF1, IGFALS, IGFBP6, IGFL2, IGFL3, IGSF10, IGSF9, IHO1, IL11RA, IL17B, IL17RD, IL17REL, IL20, IL21R, IL33, IL4I1, IL6, INAVA, INHBA, INMT, INSYN2A, INSYN2B, IQCN, IQGAP3, IQSEC3, IRF7, IRX1, IRX6, ISG15, ISM1, ITGA7, ITIH2, ITIH5, ITM2A, ITPKA, ITPRIPL1, JAKMIP1, JAM2, JCHAIN, JPH2, JPT1, KANK1, KANK3, KCNA1, KCNA6, KCNAB1, KCNB1, KCNE1, KCNE4, KCNF1, KCNH1, KCNH2, KCNH8, KCNIP2, KCNJ10, KCNJ3, KCNK1, KCNK15, KCNMB1, KCTD12, KIAA0319, KIAA0408, KIF11, KIF14, KIF15, KIF18A, KIF18B, KIF1A, KIF20A, KIF23, KIF26B, KIF2C, KIF4A, KIFC1, KIFC2, KISS1R, KIT, KL, KLB, KLF15, KLF4, KLF9, KLHDC9, KLHL1, KLHL13, KLHL29, KLHL30, KLHL31, KLHL35, KLHL4, KLK4, KLRG2, KMO, KNDC1, KNL1, KPNA2, KREMEN2, KRT14, KRT15, KRT17, KRT19, KRT5, KRT8, KY, LAG3, LAGE3, LAMA1, LAMA2, LAMA3, LAMB3, LAMC2, LAMP3, LAMP5, LCN12, LDB2, LEF1, LEP, LEPR, LETM2, LGALS12, LGALS9B, LGALS9C, LGI4, LGR6, LHCGR, LHFPL5, LHFPL6, LHX2, LHX6, LIFR, LILRB5, LIMS2, LINGO1, LIPE, LLGL2, LMNB1, LMOD1, LOXL1, LOXL4, LPL, LRFN1, LRFN2, LRFN5, LRG1, LRIG3, LRP8, LRRC10B, LRRC15, LRRC2, LRRC31, LRRC3B, LRRC45, LRRC46, LRRC56, LRRC70, LRRC73, LRRN2, LRRN3, LRRN4CL, LRRTM2, LRTM2, LTBP4, LURAP1, LUZP2, LVRN, LYPD1, LYVE1, MAB21L1, MAB21L4, MAD2L1, MAFF, MAGEA1, MAGEA12, MAGEA2, MAGEA3, MAGEA6, MAL2, MAMDC2, MAML2, MAOA, MAP1LC3C, MAP7D3, MAPK10, MAPK15, MAPK8IP2, MASP1, MASP2, MAST1, MATN2, MATN3, MB, MCAM, MCM10, MCM2, MCM4, MCRIP2, MEDAG, MEIS2, MELK, MEOX1, MEOX2, MET, METRN, MEX3A, MFAP2, MFAP4, MFAP5, MFSD2B, MGARP, MGAT5B, MGLL, MICU3, MID1, MIEN1, MIF, MISP, MKI67, MKRN3, MLXIPL, MMD, MME, MMP1, MMP10, MMP11, MMP12, MMP13, MMP27, MMP28, MMP3, MMRN1, MMRN2, MND1, MNX1, MOB3B, MOCS1, MORN3, MRAP, MRAS, MRGPRF, MRGPRX3, MROH6, MRPS30, MS4A15, MSRB3, MTARC1, MTFR2, MTURN, MUC1, MUC15, MUC2, MUC5B, MUSTN1, MX1, MYBL1, MYBL2, MYCT1, MYH11, MYLK, MYOCD, MYOM1, MYOM3, MYT1, N4BP3, NAALAD2, NALF1, NAP1L2, NAT1, NAT14, NAV2, NBPF4, NBPF6, NCALD, NCAM1, NCAPG, NCAPH, NDC80, NDN, NDRG2, NECAB3, NECTIN3, NEIL3, NEK2, NELL2, NETO1, NEURL1, NFIB, NGFR, NHERF1, NICOL1, NIPSNAP3B, NKAIN1, NKAPL, NKX2-2, NKX3-2, NLGN1, NMB, NME1, NMT2, NMUR1, NNAT, NOXO1, NPNT, NPR1, NPR3, NPW, NPY2R, NR3C1, NR3C2, NR4A1, NR4A3, NRG1, NRG2, NRN1, NRXN1, NSG1, NTF4, NTRK2, NUAK2, NUF2, NUP210, NUSAP1, NWD2, NXPH4, OAS2, OASL, ODAD3, OGN, OIP5, OLR1, ONECUT2, ORC1, ORC6, OSR1, OTX1, OVCH2, OXTR, P2RX6, P2RY11, P2RY12, P2RY6, P3H2, P4HA3, PACRG, PACSIN1, PAFAH1B3, PAK3, PAK5, PALM2AKAP2, PALMD, PAMR1, PANX2, PAPPA2, PAQR4, PAQR6, PARD6B, PARPBP, PAX2, PAX7, PBK, PCDH18, PCDHA1, PCDHGA2, PCDHGA3, PCDHGB7, PCK1, PCLAF, PCOLCE2, PCSK1N, PCSK4, PDCD1, PDE11A, PDE1C, PDE2A, PDE3B, PDE7B, PDGFD, PDK4, PDLIM3, PDZD2, PEAR1, PELI2, PER1, PFKFB1, PGAP4, PGM5, PHYHIP, PHYHIPL, PI16, PID1, PIERCE1, PIF1, PIGR, PIK3C2G, PIK3R1, PIMREG, PITX1, PKD1L2, PKDCC, PKHD1L1, PKIB, PKMYT1, PLA2G10, PLA2R1, PLAAT5, PLAC1, PLAC9, PLAGL1, PLAUR, PLCH2, PLCXD3, PLEKHD1, PLEKHH2, PLEKHM3, PLIN1, PLIN4, PLK1, PLK4, PLPP1, PLPP3, PLPP4, PLPPR1, PLPPR3, PLSCR4, PLXNA4, PMAIP1, PMEL, PNCK, POC1A, PODXL2, POLE2, POLQ, POLR3K, POSTN, PPARG, PPFIA4, PPM1E, PPM1J, PPP1R12B, PPP1R14A, PPP1R14B, PPP1R16B, PPP1R1A, PPP2R2B, PPP2R2C, PRAC2, PRAME, PRC1, PRDM16, PRELP, PREX2, PRG4, PRIMA1, PRKAR2B, PRKN, PROC, PROS1, PROX1, PRR15, PRR19, PRR7, PRRT3, PRRT4, PSD2, PSMD3, PSRC1, PTCH1, PTCH2, PTCHD1, PTGFR, PTGIS, PTH1R, PTK6, PTN, PTPN14, PTPRB, PTTG1, PVALB, PYCARD, PYCR1, PYCR3, PYDC1, PYGM, PYY, RAB26, RAB31, RACGAP1, RAD51, RAD51AP1, RAD54B, RAD54L, RAMP1, RAPGEF3, RASL10A, RASL11B, RASSF6, RASSF7, RASSF9, RBMS3, RBP4, RBP7, RCAN1, RCOR2, RDH16, RDH5, RDM1, RECK, RECQL4, RELL2, RELN, RELT, REM2, RERGL, RET, RGN, RGS2, RGS4, RGS6, RGS7BP, RHBDL1, RHBG, RHOF, RHOJ, RHOU, RHPN1, RIBC2, RIC3, RIIAD1, RIMS2, RIMS3, RIMS4, RIPPLY3, RMI2, RNASE7, RNASEH2A, RNF150, RNF186, RNF39, RNFT2, ROBO2, ROBO3, ROBO4, RRM2, RSAD2, RSPH1, RSPO1, RSPO3, RTBDN, RTKN2, RUFY4, RUMY1, RUMY2, RUMY4, RUNDC3B, RUNX1T1, RYR3, S100A14, S100B, S100P, S1PR1, SAA1, SAA2, SAA4, SAC3D1, SACK1D, SACK1E, SACK1H, SALL4, SAMD11, SAMD14, SAMD4A, SAMD5, SAPCD2, SBK1, SCARA5, SCN11A, SCN2A, SCN2B, SCN3A, SCN3B, SCN4A, SCN4B, SCN5A, SCN7A, SCN9A, SCT, SCUBE3, SDC1, SDR16C5, SDS, SELP, SEMA3A, SEMA3D, SEMA3G, SEMA5A, SEMA6D, SERTM1, SFRP1, SGK1, SGK2, SGO1, SH2D2A, SH3BGRL2, SH3D19, SH3TC2, SHCBP1, SHE, SHISA9, SHISAL1, SHROOM1, SIAH2, SIK2, SIM2, SIX1, SIX2, SIX3, SIX4, SKA1, SKA3, SLC10A6, SLC11A1, SLC13A2, SLC16A12, SLC16A3, SLC16A6, SLC16A7, SLC17A7, SLC17A9, SLC19A3, SLC1A1, SLC22A12, SLC22A3, SLC23A1, SLC24A2, SLC25A22, SLC25A27, SLC27A6, SLC28A3, SLC29A4, SLC2A4, SLC2A6, SLC30A8, SLC33A2, SLC35F3, SLC35G2, SLC38A5, SLC39A4, SLC39A6, SLC44A4, SLC50A1, SLC52A2, SLC6A4, SLC6A9, SLC7A10, SLC7A3, SLC7A5, SLCO1A2, SLIT2, SLIT3, SLITRK6, SLX1B, SMAD9, SMC1B, SMYD1, SNCA, SOBP, SOCS3, SOD3, SORBS1, SORD, SOSTDC1, SOWAHA, SOX10, SOX11, SOX12, SOX17, SOX5, SOX7, SPAG4, SPAG5, SPARCL1, SPATA17, SPC24, SPC25, SPEF1, SPHKAP, SPMIP5, SPOCD1, SPOCK3, SPP1, SPRY1, SPRY2, SPTBN1, SPTSSB, SPX, SQLE, SRL, SRMS, SRPK3, SRPX, SSPN, SSTR2, ST6GALNAC3, ST8SIA2, STAB2, STAC2, STARD10, STIL, STMN1, STOX2, STX11, STX1A, SULF1, SUSD3, SV2B, SVEP1, SYN1, SYN2, SYNDIG1, SYNE3, SYNGR3, SYNM, SYNPO2, SYT1, SYT13, SYT15, SYT5, SYT9, TACC1, TACC3, TACR1, TAL1, TAP1, TAS1R3, TBX15, TCEAL5, TCEAL7, TDO2, TDRD10, TEDC1, TEDC2, TEK, TENM1, TENM2, TESC, TESMIN, TFF1, TFF3, TFPI, TFR2, TGFBR2, TGFBR3, TGM3, TH, THPO, THRSP, THSD7B, TICRR, TIGIT, TIMELESS, TIMP4, TINAGL1, TINCR, TJP3, TK1, TLCD1, TLCD3B, TLE6, TLL2, TLN2, TLX1, TLX3, TM4SF18, TMEM100, TMEM121, TMEM132A, TMEM132C, TMEM145, TMEM151A, TMEM178A, TMEM215, TMEM220, TMEM255A, TMEM270, TMEM273, TMEM37, TMEM71, TMEM88, TMEM92, TMOD1, TMPRSS4, TMPRSS6, TMT1A, TMTC1, TNFRSF10D, TNFRSF18, TNFRSF4, TNFRSF9, TNFSF4, TNMD, TNNI3, TNNT1, TNS1, TNS4, TNXB, TONSL, TOP2A, TP53AIP1, TP63, TPD52, TPO, TPRG1, TPRN, TPSG1, TPX2, TRARG1, TREM1, TRHDE, TRIB3, TRIM29, TRIM59, TRIP13, TRMT9B, TROAP, TRPM6, TSHZ2, TSLP, TSPAN1, TSPAN13, TSPAN7, TTK, TUBA1C, TUBB3, TWIST2, TXNIP, TYMP, TYMS, TYRO3, UBE2C, UBE2S, UBE2T, UHRF1, ULBP1, ULBP2, UMODL1, UNC13A, UNC5A, UNC5B, USHBP1, USP44, VCAN, VEGFD, VGF, VGLL3, VIT, VSTM2A, VSTM2L, VWA5B2, VWCE, VWF, WASF3, WDR62, WDR86, WNT7B, WSCD1, WSCD2, WT1, XIRP1, XPNPEP2, XRCC2, YPEL4, ZBED2, ZBP1, ZBTB16, ZC3H12B, ZFP36, ZG16B, ZIC1, ZIC2, ZIC5, ZMYND10, ZNF296, ZNF366, ZNF367, ZNF467, ZNF483, ZNF677, ZNF695, ZNF703, ZNF727, ZSCAN23, ZWINT

Column: ncomms16022-s3.xlsx-LIHC_sig_csv-symbol
Caption: Supplementary Data 2
Genes (1133): AADAT, ABAT, ABCA8, ABCC4, ABCC9, ABLIM2, ACAA1, ACAA2, ACAD11, ACADS, ACADSB, ACAN, ACKR5, ACSL1, ACSL4, ACSM3, ACSM5, ACTG2, ACVR1C, ADAMTS1, ADAMTS13, ADAMTSL2, ADGRE1, ADGRG7, ADGRL1, ADH1A, ADH1B, ADH1C, ADH4, ADH6, ADM2, ADRA1A, ADRA1B, ADRA2B, ADRA2C, AFM, AGL, AGXT2, AKR1B10, AKR1B15, AKR1C3, AKR1D1, AKR7A3, ALB, ALDH2, ALDH3A1, ALDH6A1, ALDH8A1, ALDOB, ALPK3, ALPL, AMIGO3, ANGPTL6, ANKRD13B, ANKRD29, ANKRD55, ANKS1B, ANKS6, ANLN, ANXA10, AP1M2, APLN, APOA5, APOBEC3B, APOF, AQP3, ARFGEF3, ARHGAP10, ARHGAP11A, ARHGAP33, ARHGAP39, ARHGEF37, ARHGEF39, ARID3A, ARK2C, ASF1B, ASIC1, ASNS, ASPA, ASPDH, ASPG, ASPHD1, ASPM, ASS1, ATAD2, ATAD5, ATF3, ATOH8, AURKA, AURKB, AVPR1A, AZGP1, B4GALNT1, B4GALNT2, B4GALNT4, BACH2, BAGE, BAIAP2L2, BBOX1, BCAN, BCAS1, BCAT2, BCHE, BCKDHB, BCO2, BEX2, BHMT, BICDL1, BIK, BIRC5, BLM, BMP10, BMP8A, BMPER, BOP1, BRINP3, BRSK2, BUB1, BUB1B, C12orf56, C12orf75, C14orf180, C1QL1, C1R, C1RL, C20orf204, C21orf58, C21orf91, C5orf34, C5orf46, C6, C7, C8A, C8B, C9, CA4, CABYR, CACNB4, CAMK2B, CAMK2N2, CAP2, CBFA2T3, CBR3, CBX2, CCBE1, CCDC170, CCDC28B, CCDC34, CCL14, CCL23, CCL3, CCN1, CCNA2, CCNB1, CCNB2, CCNE2, CCNF, CCNO, CCR1, CD109, CD163, CD1D, CD200, CD24, CD244, CD302, CD34, CD4, CD5L, CDC20, CDC25A, CDC25C, CDC37L1, CDC45, CDC6, CDC7, CDCA2, CDCA3, CDCA5, CDCA7, CDCA8, CDH13, CDH24, CDH9, CDHR2, CDK1, CDKN2A, CDKN2C, CDKN3, CDT1, CEACAM20, CELF6, CELSR3, CENPA, CENPE, CENPF, CENPH, CENPI, CENPK, CENPL, CENPM, CENPP, CENPU, CENPW, CEP55, CEP72, CES5A, CETP, CFHR3, CFP, CGREF1, CHAF1B, CHEK1, CHML, CHTF18, CIART, CIDEB, CIP2A, CKAP2L, CKB, CLCNKA, CLDN15, CLEC1B, CLEC2L, CLEC4G, CLEC4M, CLRN3, CLSPN, CLTRN, CNDP1, CNNM1, CNR1, CNTNAP1, CNTNAP4, COCH, COL15A1, COL24A1, COL2A1, COL4A1, COL4A2, COL4A5, COL6A6, COLEC10, COX4I2, COX7B2, COXFA4L2, CP, CPEB3, CPED1, CPLX1, CPLX2, CPXM1, CR1, CRHBP, CRIP3, CRIPTO, CRIPTO3, CRMP1, CRYBG2, CSAG1, CSMD1, CSMD2, CSPG4, CSPG5, CSRNP1, CTAG1B, CTAG2, CTHRC1, CTNNA2, CTNND2, CXCL12, CXCL14, CXCL2, CYP17A1, CYP1A2, CYP26A1, CYP2A6, CYP2B6, CYP2C19, CYP2C8, CYP2C9, CYP2E1, CYP39A1, CYP3A4, CYP3A43, CYP4A11, CYP4A22, CYP4F2, CYP7A1, CYP8B1, DACH1, DAGLA, DAPK2, DBF4B, DBH, DBN1, DBNDD1, DCAF4L2, DCAF8L2, DCN, DDX39A, DDX53, DEPDC1, DEPDC1B, DHODH, DIPK2B, DIRAS3, DKK1, DLG5, DLGAP5, DLK1, DLX6, DMGDH, DNA2, DNAH12, DNAJC6, DNASE1L3, DNMT3B, DPF3, DPT, DQX1, DSCC1, DTL, DTNA, DTX1, DUOX1, DUSP1, DUSP5, DUSP6, DUSP9, DYDC2, DYNC1I1, DYNLT5, E2F1, E2F2, E2F7, E2F8, ECM1, ECT2, EDARADD, EEF1A2, EFNA3, EFNA4, EFNB3, EGF, EGR1, EGR2, EGR3, EHD3, ELFN2, EME1, EML6, EMX1, ENAH, ENO3, ENTPD2, ENTREP3, EPB41L4B, EPHA10, EPHA2, EPHB1, EPHB2, EPHX2, EPPK1, EPS8L3, ERCC6L, ERICH5, ESCO2, ESM1, ESR1, ETFDH, ETS2, ETV4, EXO1, EZH2, F2RL3, F9, FABP5, FAM111B, FAM133A, FAM13A, FAM171A2, FAM178B, FAM180A, FAM222A, FAM3B, FANCD2, FANCE, FANCG, FANCI, FAP, FBF1, FBP1, FBXL16, FBXL18, FBXO32, FBXO43, FBXW10, FCN2, FCN3, FEN1, FER1L6, FERMT1, FGB, FGD1, FGF13, FGF23, FIBCD1, FIGNL2, FITM1, FLNC, FLVCR1, FOS, FOSB, FOXD2, FOXM1, FOXO1, FOXS1, FPR1, FPR2, FREM2, FSTL4, FSTL5, FUT2, FXYD1, G0S2, G6PD, GABRA3, GABRD, GABRE, GAD1, GADD45B, GAGE12J, GAL3ST1, GAREM1, GASK1A, GBA3, GCGR, GCH1, GDF2, GHR, GHRHR, GINS1, GINS2, GINS4, GJA10, GJC1, GLDN, GLI4, GLOD5, GLP1R, GLS2, GLYAT, GLYATL1, GMNN, GNA14, GNAL, GNAO1, GNAZ, GNE, GNG4, GNMT, GOLGA8A, GOLGA8B, GPC3, GPD1, GPM6A, GPR158, GPR35, GPRIN1, GPSM1, GPSM2, GRAMD1C, GREB1, GRPR, GSTZ1, GTSE1, GTSF1, GUCY2C, GYS2, H4C14, H4C8, HAGHL, HAMP, HAO2, HBB, HCN2, HDAC11, HELLS, HGFAC, HHIP, HHIPL2, HIGD1B, HJURP, HKDC1, HMGA1, HMMR, HOGA1, HOXA10, HOXA11, HOXA13, HOXA3, HOXB13, HOXC6, HOXC9, HOXD1, HOXD8, HOXD9, HP, HPS5, HPX, HRCT1, HROB, HS3ST3B1, HSD17B13, HSF4, HSPB1, ID1, IDO2, IGF1, IGF2BP1, IGF2BP2, IGF2BP3, IGFALS, IGFBP3, IGSF3, IL17D, IL18R1, IL1B, IL1RAP, IL1RN, IL33, IL33R, IL3RA, INAVA, INMT, INPP5J, INS-IGF2, IQGAP3, IRF8, IRX3, ISX, ITGA2, ITGA9, ITIH4, ITLN1, ITPKA, IYD, JAG2, JCAD, JCHAIN, JRK, JUN, JUNB, KAT2A, KBTBD11, KCND3, KCNE5, KCNJ11, KCNK9, KCNN2, KCNU1, KDM8, KIF11, KIF14, KIF15, KIF18A, KIF18B, KIF19, KIF20A, KIF21B, KIF23, KIF24, KIF2C, KIF4A, KIFC1, KIFC2, KLKB1, KMO, KMT5C, KNTC1, KPNA7, LAMA3, LAMA4, LAPTM4B, LCAT, LCN2, LDLR, LDLRAD1, LEF1, LGR5, LHFPL4, LIFR, LILRA2, LILRA5, LILRB5, LIN28B, LIN9, LINGO1, LOC728743, LOXL2, LPA, LRAT, LRG1, LRRC1, LRRC19, LRRC4, LRRC55, LRRN3, LY6E, LY6H, LYPD1, LYVE1, MACIR, MAD2L1, MAGEA1, MAGEA11, MAGEA12, MAGEA2, MAGEA3, MAGEA6, MAGEB1, MAGEB2, MAGEC1, MAGEC2, MAGED4B, MAN1C1, MAP2, MAP7D2, MAPK11, MAPK12, MAPK13, MAPK8IP2, MAPT, MARCO, MASP1, MAT1A, MBL2, MCC, MCM10, MCM2, MCM3, MCM4, MCM6, MCM8, MDK, MELK, MEP1A, MESP1, MESP2, MEX3A, MFAP3L, MFAP4, MFSD2A, MKI67, MKRN3, MMP11, MMRN1, MND1, MNX1, MOGAT2, MPC1, MPP3, MPPED1, MPZ, MRAP2, MRO, MS4A6A, MS4A7, MSH5, MSI1, MSTO1, MT1E, MT1F, MT1G, MT1H, MT1X, MT2A, MTBP, MTCL2, MTFR2, MTHFD1L, MTMR11, MTUS2, MUC13, MUC15, MXD3, MYBL2, MYCN, MYEF2, MYO18B, MYO1A, MYOM2, N4BP2L1, N4BP3, NAA11, NAAA, NALF2, NAMPT, NAT2, NCAPG, NCAPH, NDC80, NDRG2, NDST3, NEB, NEIL3, NEK2, NETO2, NGFR, NHSL3, NIPAL1, NKD1, NKX3-1, NMB, NNMT, NOCT, NOTCH3, NOX4, NPFFR2, NPM2, NPY1R, NQO1, NR4A1, NR4A2, NR4A3, NRG1, NRM, NSMCE2, NT5DC2, NTF3, NTM, NUDT1, NUF2, NUSAP1, NXF2, NXPH4, ODAM, OIP5, OIT3, OLFML2A, OLFML2B, OLFML3, ORC1, ORC6, ORM1, ORM2, OSBP2, OSBPL3, OSR2, OTUB2, OTX1, P2RY13, P3H4, PABPC1L, PACSIN1, PAFAH1B3, PAGE4, PALM2AKAP2, PAMR1, PANK1, PAQR4, PAQR5, PARPBP, PBK, PBLD, PCDHB2, PCK1, PCLAF, PCNX2, PDE2A, PDE4C, PDE7B, PDGFA, PDGFRA, PDGFRL, PDZK1IP1, PEG10, PFKFB4, PGC, PGLYRP2, PHF19, PHGDH, PHLDA1, PHYHIPL, PIF1, PIMREG, PITPNM3, PITX1, PKM, PKMYT1, PKN3, PLAC8, PLAG1, PLCB1, PLCE1, PLCXD3, PLEKHH1, PLG, PLGLB2, PLIN1, PLIN2, PLK1, PLK3, PLK4, PLP2, PLPP2, PLPP3, PLPPR1, PLSCR4, PLVAP, PLXNA3, PLXNC1, PMFBP1, PNMA3, PODXL, POLE2, POLQ, PON3, POPDC3, POU2AF3, PPP1R3B, PPP2R2C, PPP4R3C, PRAM1, PRAME, PRAMEF11, PRC1, PRKAA2, PRND, PROZ, PRR11, PRR18, PRR19, PSMC3IP, PSRC1, PTGES, PTGFR, PTGIS, PTGS2, PTH1R, PTH2R, PTK7, PTP4A3, PTTG1, PVALB, PYCR1, PZP, QRICH2, QTGAL, RAB11FIP4, RAB3B, RAB3D, RACGAP1, RAD51, RAD51AP1, RAD54B, RAD54L, RANBP3L, RASD2, RASGEF1B, RASGRF2, RASL12, RBM24, RBP7, RCAN1, RDH16, RDM1, RECQL4, RELL2, RETREG1, RFC4, RFPL4B, RHBDL1, RHOF, RHPN1, RIBC2, RMI2, RNASEH2A, RND3, RNF125, RNF152, RNF157, RNF17, RNFT2, ROBO1, RPL10L, RPL36A, RPL39L, RPS6KL1, RRM2, RTBDN, RTKN2, RUMY2, RUMY4, S100P, SAA1, SAA4, SACK1D, SACK1F, SAMD5, SANBR, SAPCD1, SAPCD2, SARDH, SCARA3, SCN4A, SCUBE1, SELP, SEMA3F, SEMA4F, SEMA5B, SEMA6C, SERPINA11, SERPINB9, SERPINE1, SERTAD1, SEZ6L2, SFN, SFRP1, SFRP4, SGMS2, SGO1, SGO2, SHBG, SHCBP1, SIGLEC11, SIGLEC14, SIGLEC7, SIGLEC9, SIX1, SIX2, SIX4, SKA1, SKA3, SKAP1, SLAIN1, SLC10A1, SLC16A4, SLC22A1, SLC22A10, SLC22A11, SLC22A15, SLC25A47, SLC26A6, SLC27A5, SLC29A2, SLC2A5, SLC38A2, SLC38A4, SLC39A14, SLC44A5, SLC45A4, SLC4A11, SLC5A11, SLC6A8, SLC6A9, SLC7A11, SLC7A2, SLCO1B3, SLITRK3, SMC1B, SMPD3, SMPX, SMYD3, SOCS2, SOCS3, SOHLH2, SOWAHA, SP5, SP6, SP8, SPAG4, SPATA21, SPATC1L, SPATS2, SPC24, SPC25, SPDL1, SPINK1, SPINK5, SPOCK1, SPP1, SPP2, SPRY2, SPSB2, SQLE, SRARP, SRD5A2, SRXN1, SSTR5, SSUH2, SSX1, SSX2, SSX4, ST6GAL2, STAB2, STARD5, STEAP3, STIL, STK39, STMN1, STRIP2, STXBP6, SULT1C2, SULT4A1, SYNC, SYP, SYT9, SYTL5, TACC3, TARBP1, TBC1D31, TBX15, TBX4, TBXA2R, TCF19, TCF21, TCIM, TDO2, TEDC2, TERT, TESMIN, TEX11, TFDP3, TFPI2, TGM3, THBS1, THBS4, THRSP, THY1, TICRR, TIGD1, TIGD5, TIMD4, TINAG, TK1, TLCD1, TLDC2, TLX1, TM4SF20, TMC7, TMEM145, TMEM150B, TMEM154, TMEM220, TMEM26, TMEM266, TMEM82, TMPRSS15, TNFRSF25, TNFRSF4, TOMM40L, TONSL, TOP2A, TP53I3, TP73, TPPP2, TPTE, TPX2, TRAF5, TRAIP, TRAM1L1, TREM2, TRIB1, TRIM16, TRIM45, TRIM50, TRIM59, TRIM7, TRIM71, TRIP13, TROAP, TRPM8, TSLP, TSPAN8, TTC13, TTC36, TTC39A, TTC9, TTK, TTLL4, TUBA3C, TUBE1, TYMS, TYRO3, UBD, UBE2C, UBE2S, UBE2T, UGT1A10, UGT2B10, UGT2B7, UHRF1, UPK3A, UROC1, VASH2, VIPR1, VMO1, VSIG10L, VSIG4, VWF, WDHD1, WDR62, WDR76, WHRN, WNK4, WNT11, XAGE1B, XAGE5, XRCC2, XRCC3, ZBTB12, ZFP1, ZFP36, ZFP41, ZFPM2, ZG16, ZGPAT, ZIC2, ZIC4, ZIC5, ZNF296, ZNF300, ZNF517, ZNF607, ZNF681, ZNF692, ZNF695, ZNF716, ZNF883, ZSWIM5, ZWINT
